Paper: PMC7925689 (part 5 of 7)
Source: Rummagene, which extracts columns of genes from supplementary tables. Genes are given as human symbols even where the study used another organism, and not in the table's order.

Column: 41467_2021_21687_MOESM8_ESM.xlsx-C_RKO-Unnamed_17
Caption: response and subsequent changes in steady-state mRNA levels at 24 h hypoxia (Supplementary Data **5**)  Supplementary Data 5
Genes (1630): AAMP, AAR2, AARSD1, AASDHPPT, AATF, ABCB10, ABCE1, ABCF1, ABCF2, ABITRAM, ABT1, ACACA, ACBD6, ACOT7, ACTL10, ACTR3B, ACTR5, ACTRT3, ADGRA3, ADGRG5, ADISSP, ADK, ADRM1, ADSL, ADSS2, AFG2B, AFG3L2, AGFG2, AGL, AGPS, AHCTF1, AHSA1, AIMP2, AIRIM, AKAP1, AKAP19, AKIRIN2, AKR7L, ALDH18A1, ALDH1B1, ALG1, ALG14, ALG3, ALG6, ALG8, ALKBH2, ALKBH3, ALKBH4, ALKBH8, ALYREF, AMD1, AMIGO3, AMMECR1, ANAPC1, ANAPC15, ANKRD17, ANP32A, ANP32B, ANTKMT, AP4B1, AP5S1, APEX1, AQR, ARFRP1, ARHGAP11A, ARHGAP24, ARHGAP39, ARHGDIA, ARL4A, ARMC5, ARMC6, ARMC7, ARNT2, ARPC4, ARPC5L, ARRB1, ARSB, ASF1A, ASNSD1, ATAD3A, ATAD3B, ATF1, ATF5, ATF7IP, ATG3, ATIC, ATP5F1C, ATP5F1D, ATP5MC1, ATP5MC3, ATP5ME, ATP5MF, ATP5MK, ATRIP, ATXN10, ATXN7L3B, AURKAIP1, AVEN, B3GALT6, B4GALNT3, BAG1, BAG2, BANF1, BATF3, BCAN, BCCIP, BCDIN3D, BCL2L12, BCLAF1, BCS1L, BEND3, BHLHA15, BHLHE40, BLMH, BMS1, BOP1, BRAT1, BRF2, BRIX1, BRMS1, BYSL, BZW2, C11orf58, C11orf68, C12orf43, C1D, C1QBP, C1orf216, C6orf120, C8orf33, C8orf82, C9orf78, CAB39, CACYBP, CADPS2, CALML4, CAMKMT, CAND1, CAPN15, CAPRIN1, CARMIL1, CARNMT1, CBR1, CBX3, CC2D2A, CCAR2, CCDC12, CCDC137, CCDC142, CCDC51, CCDC59, CCDC66, CCDC85C, CCDC86, CCNB1, CCND1, CCNH, CCNJ, CCNQ, CCT2, CCT3, CCT4, CCT5, CCT6A, CCT7, CCT8, CD101, CDC123, CDC20, CDC25A, CDC27, CDC37, CDC42EP2, CDC45, CDCA7, CDK12, CDK13, CDK5, CDKL1, CDV3, CEBPZ, CENPV, CEP41, CEP63, CEP83, CFAP298, CHAC2, CHAF1A, CHCHD10, CHCHD3, CHCHD4, CHCHD6, CHD1, CHD4, CHDH, CHEK1, CHLSN, CHMP6, CHORDC1, CHRNA5, CIAPIN1, CINP, CIPC, CISD3, CLCN2, CLN6, CLNS1A, CLP1, CLPTM1L, CLUH, CMSS1, CNBP, CNDP2, CNOT10, CNOT2, COA3, COA4, COA6, COA7, COASY, COG2, COMMD10, COMMD5, COMMD9, COPRS, COPS3, COPS5, COPS9, COQ3, COX10, COX11, COX16, COX18, CPLX1, CPSF3, CRACR2A, CRNKL1, CROT, CS, CSE1L, CSPP1, CSTF2, CSTF2T, CTBP1, CTDSP1, CTNNBL1, CTPS1, CTSC, CTU2, CUL1, CUL3, CWC15, CWC22, CWC27, CYB561, CYB5A, CYB5D1, CYCS, CYP27B1, DAZAP1, DBN1, DBR1, DCAF1, DCAF13, DCAF4, DCLRE1A, DCPS, DCTPP1, DCUN1D5, DDI2, DDN, DDR2, DDX1, DDX10, DDX18, DDX19A, DDX20, DDX21, DDX27, DDX28, DDX31, DDX39A, DDX3X, DDX47, DDX49, DDX51, DDX52, DDX54, DDX56, DFFA, DFFB, DGCR8, DHDDS, DHODH, DHX15, DHX29, DHX30, DHX33, DHX35, DHX36, DHX37, DHX57, DHX9, DIMT1, DIS3L, DIS3L2, DKC1, DLAT, DLX1, DMAC1, DNAAF10, DNAAF2, DNAAF5, DNAJA1, DNAJA3, DNAJB1, DNAJB12, DNAJC11, DNAJC17, DNAJC2, DNAJC7, DNAJC9, DNAL1, DNLZ, DNTTIP2, DOHH, DOLPP1, DPH2, DPH3, DPH5, DPH6, DRG1, DTD1, DTD2, DUS1L, DUS2, DUS3L, DUSP12, DUSP2, DUSP7, DUT, DYNC2H1, E2F4, E2F6, EARS2, EBAG9, EBNA1BP2, ECHDC1, ECPAS, ECSIT, EDEM3, EEF1E1, EEF2KMT, EFR3A, EFTUD2, EGR1, EID1, EIF1AX, EIF2A, EIF2B3, EIF2B4, EIF2S1, EIF3A, EIF3B, EIF3J, EIF3M, EIF4A3, EIF4E2, EIF4G1, EIF4G2, EIF5, EIF5A, EIF5B, EIF6, EIPR1, ELAC1, ELAC2, ELOF1, ELOVL6, ELP5, ELP6, EMC8, EMG1, EML5, EPM2A, ERCC8, ERH, ERI3, ERMARD, ESF1, ESRRA, ETF1, ETFRF1, EVA1C, EWSR1, EXO5, EXOC6, EXOSC2, EXOSC3, EXOSC4, EXOSC5, EXOSC6, EXOSC7, EXOSC9, FABP5, FAF1, FAHD1, FAIM, FAM120A, FAM13A, FAM13B, FAM174C, FAM217B, FAM53B, FANCF, FAR2, FARS2, FARSA, FARSB, FASTKD1, FASTKD2, FASTKD3, FASTKD4, FASTKD5, FBL, FBXL17, FBXL19, FBXL6, FBXO10, FBXO30, FBXO4, FBXW9, FCF1, FDXACB1, FEM1A, FERMT1, FH, FIS1, FJX1, FKBP11, FKBP4, FKBP5, FKBP7, FLAD1, FOSL1, FSAF1, FTSJ1, FTSJ3, FUBP1, FUCA2, FUS, FUT4, FXN, G3BP1, GABPB1, GADD45GIP1, GAL, GAR1, GATAD2A, GATB, GATC, GCDH, GCFC2, GCLC, GCN1, GCSH, GDAP1, GDI2, GEMIN4, GEMIN5, GEMIN6, GET3, GFM1, GFOD1, GFPT2, GFUS, GGCT, GINS2, GINS3, GLRX2, GLRX3, GLRX5, GLUL, GMDS, GMNN, GNB1L, GNL2, GNL3, GNL3L, GON7, GPAM, GPANK1, GPATCH3, GPATCH4, GPD1L, GPN1, GPR63, GPS1, GRPEL1, GRSF1, GRWD1, GSPT1, GSPT2, GTF2F2, GTF2H1, GTF2H2, GTF3A, GTF3C4, GTF3C6, GTPBP3, GTPBP4, GUF1, H1-3, H1-4, H2AC12, H2AC8, H2AX, H2AZ1, H2BC9, H3-3B, H3C4, H3C7, H3C8, H4C3, H4C5, HACL1, HADH, HARS1, HAUS1, HAUS7, HCCS, HDAC2, HDDC2, HDGF, HEATR1, HEATR3, HECTD1, HEMK2, HGH1, HIF1A, HIGD1A, HIRA, HMBS, HMGB1, HMGB3, HMGN5, HNRNPA0, HNRNPA1, HNRNPA2B1, HNRNPAB, HNRNPD, HNRNPDL, HNRNPF, HNRNPK, HNRNPM, HNRNPR, HNRNPU, HOMER1, HOXA10, HOXA11, HOXA7, HOXA9, HOXB7, HOXC8, HOXD9, HPDL, HPS6, HRAS, HS2ST1, HSD17B10, HSH2D, HSP90AA1, HSP90AB1, HSPA14, HSPA1A, HSPA1B, HSPA4, HSPA8, HSPA9, HSPBP1, HSPD1, HSPE1, HSPH1, HTATSF1, HYAL3, HYLS1, IBA57, ICAM3, ID3, IDH3A, IER2, IFI16, IFIT5, IFRD2, IFT52, IFT54, IFT56, IFT57, IL32, ILF2, IMP4, IMPACT, IMPDH1, INO80, INPP5A, INTS10, INTS12, INTS14, IPO11, IPO4, IQCK, ISG20L2, ISOC2, ITGAE, ITGB1BP1, ITPA, ITPK1, ITPRIPL2, JAGN1, JMJD4, JMJD8, JTB, KARS1, KATNB1, KAZN, KCNK5, KCTD3, KHK, KICS2, KIF9, KLHDC4, KLHL18, KLHL21, KPNA2, KPNA3, KPNB1, KRI1, KRR1, KRT10, KRT18, L3MBTL2, LANCL2, LAP3, LARP1, LARP1B, LARS2, LAS1L, LCLAT1, LDHB, LENG9, LEO1, LETM1, LIAS, LIPE, LLPH, LMNB1, LNP1, LPCAT1, LRIG3, LRR1, LRRC47, LRRC59, LRWD1, LSG1, LSM1, LSM10, LSM2, LSM5, LSM6, LSM7, LTV1, LXN, LYAR, LYRM4, LYRM7, LYSMD2, MAGEF1, MAGOH, MAGOHB, MAK16, MAP2K3, MAPKAPK5, MARS2, MAT2A, MAZ, MBD2, MBLAC2, MBNL1, MBNL3, MCAT, MCCC2, MCM2, MCM3, MCM4, MCM5, MCM6, MCM7, MCM9, MCMBP, MCRIP2, MCRS1, MDN1, ME2, MECR, MED10, MED17, MED22, MED6, MEMO1, MEN1, MEPCE, MEST, METAP2, METTL1, METTL13, METTL16, METTL3, METTL6, MFSD2A, MGAT2, MGST1, MICOS10, MICOS13, MID1IP1, MIEF1, MINAR1, MIOS, MIPEP, MIX23, MKKS, MLKL, MLST8, MMACHC, MOCS3, MON1A, MPHOSPH10, MPHOSPH6, MPV17L2, MRFAP1, MRFAP1L1, MRM1, MRM2, MRM3, MRPL1, MRPL11, MRPL12, MRPL15, MRPL18, MRPL19, MRPL2, MRPL20, MRPL21, MRPL22, MRPL23, MRPL24, MRPL27, MRPL3, MRPL30, MRPL35, MRPL36, MRPL38, MRPL4, MRPL41, MRPL43, MRPL44, MRPL46, MRPL47, MRPL50, MRPL51, MRPL52, MRPL54, MRPL57, MRPL58, MRPL9, MRPS11, MRPS12, MRPS15, MRPS17, MRPS18B, MRPS18C, MRPS2, MRPS23, MRPS26, MRPS27, MRPS28, MRPS30, MRPS34, MRPS35, MRPS6, MRPS7, MRPS9, MRRF, MRS2, MRTO4, MSANTD2, MSTO1, MT1E, MTARC1, MTDH, MTERF3, MTFP1, MTG2, MTHFD1, MTHFD1L, MTHFD2L, MTHFS, MTIF2, MTMR2, MTPAP, MTREX, MTRF1L, MTRR, MTX3, MVB12A, MYB, MYBBP1A, MYC, MYCBP, MYCBP2, MYG1, MYLK2, NAA10, NAA15, NAA20, NAA38, NAA50, NACC2, NAE1, NAF1, NAGPA, NARS2, NAT10, NBN, NCBP1, NCBP2AS2, NCLN, NCOA5, NDUFA12, NDUFAB1, NDUFAF1, NDUFAF2, NDUFAF4, NDUFAF5, NDUFAF6, NDUFAF8, NDUFB10, NDUFB7, NDUFB9, NDUFC2, NDUFS6, NDUFV3, NELFE, NFE2L3, NFIA, NFKB1, NFKBIB, NFXL1, NGDN, NHP2, NIFK, NIP7, NIPA2, NIPAL2, NKRF, NLE1, NLN, NLRC5, NLRP11, NME1, NMI, NOB1, NOC2L, NOC3L, NOC4L, NOL10, NOL11, NOL12, NOL6, NOL7, NOL8, NOL9, NOLC1, NOP14, NOP16, NOP2, NOP56, NOP58, NOP9, NOPCHAP1, NPM1, NPM3, NQO2, NR2C2AP, NR2F2, NRARP, NRF1, NSMAF, NSMCE2, NSMCE4A, NSRP1, NSUN2, NSUN5, NSUN6, NTHL1, NTMT1, NTSR1, NUBP1, NUBP2, NUBPL, NUCLEOLIN, NUDC, NUDCD2, NUDT16L1, NUDT19, NUDT3, NUFIP1, NUP107, NUP160, NUP188, NUP35, NUP37, NUP50, NUP54, NUP88, NUP93, NUS1, NXT1, NXT2, OAZ1, ODC1, OGFOD1, OPLAH, ORC5, OSGEPL1, OTUD4, OTUD6B, OXNAD1, P2RY2, P3H3, PA2G4, PACRGL, PAGR1, PAK1IP1, PARK7, PARL, PARN, PARPBP, PBDC1, PCBD1, PCF11, PCLAF, PCYT1A, PDAP1, PDCD11, PDCD2, PDCD2L, PDCD5, PDCL3, PDE3B, PDF, PDRG1, PDSS1, PEBP1, PES1, PEX12, PFAS, PFDN4, PFDN6, PGAM5, PGBD1, PHB1, PHETA2, PHF14, PHF23, PHF5A, PIBF1, PIGM, PIGW, PIK3R4, PINX1, PITPNA, PITPNB, PITX1, PITX2, PIWIL4, PKMYT1, PLA2G4A, PLAGL2, PLK1, PLPP6, PMM2, PMPCA, PMVK, PNO1, PNPT1, POFUT1, POGLUT1, POLA1, POLD2, POLDIP2, POLE2, POLE3, POLE4, POLR1A, POLR1B, POLR1C, POLR1E, POLR1F, POLR1H, POLR2B, POLR2C, POLR2E, POLR2F, POLR2G, POLR2I, POLR3B, POLR3F, POLR3G, POLR3H, POLR3K, POMP, POMZP3, POP1, POP4, POP7, PPA1, PPA2, PPAN, PPARGC1B, PPAT, PPIB, PPID, PPIF, PPIH, PPIL1, PPP1R10, PPP1R8, PPP2CA, PPP2R1B, PPRC1, PPT1, PQBP1, PRCC, PRDM4, PRDX1, PRELID1, PRELID3B, PRKAG1, PRKAR1B, PRMT1, PRMT3, PRMT5, PRMT6, PRMT7, PRORP, PRPF19, PRPF31, PRPF38B, PRPF4, PRPS1, PRR22, PRR3, PRR5, PRSS22, PRXL2B, PSEN2, PSMA2, PSMA3, PSMA4, PSMA5, PSMA6, PSMA7, PSMB2, PSMB3, PSMB5, PSMB6, PSMB7, PSMC1, PSMC2, PSMC3, PSMC4, PSMC5, PSMC6, PSMD1, PSMD11, PSMD12, PSMD13, PSMD3, PSMD5, PSMD6, PSMD7, PSME3, PSMG1, PSMG3, PSMG4, PSPC1, PTCD2, PTGES2, PTGES3, PTMA, PTPN7, PTRH2, PUDP, PUF60, PUM3, PURB, PUS1, PUS3, PUS7, PUSL1, PWP1, PWP2, PYCR3, PYROXD1, QNG1, QTRT1, QTRT2, RAB35, RAB8A, RABEP1, RABEPK, RABGGTB, RABL3, RAC3, RAD23A, RAE1, RAN, RANBP1, RANBP2, RANBP6, RANGRF, RARS1, RASA3, RBIS, RBM12, RBM14, RBM19, RBM26, RBM28, RBM3, RBM42, RBM45, RBMX, RCC1, RCC1L, RCC2, RCL1, RDH13, REXO4, RFC3, RFK, RFXANK, RFXAP, RGS16, RGS4, RIDA, RIOK1, RIOK2, RIOX1, RIOX2, RITA1, RLIG1, RMDN3, RNASEH1, RNASEH2B, RNF126, RNF40, RPA2, RPF1, RPF2, RPIA, RPL22L1, RPL26L1, RPL6, RPL7L1, RPP25, RPP38, RPP40, RPS19BP1, RPS6KA4, RPUSD1, RPUSD2, RPUSD4, RRH, RRN3, RRP1, RRP12, RRP15, RRP1B, RRP36, RRP7A, RRP9, RRS1, RSAD1, RSL1D1, RSPH4A, RSRC1, RTCB, RTEL1, RTL6, RTN4IP1, RUFY1, RUVBL1, RUVBL2, RWDD1, RXYLT1, S100A16, SAAL1, SACM1L, SACS, SAMM50, SAPCD2, SARM1, SARS2, SART1, SCAMP3, SCAND3, SCARB1, SCFD2, SCO1, SCO2, SDAD1, SDHAF2, SDHAF3, SDHD, SEC61B, SEH1L, SELENOI, SEPHS1, SEPHS2, SERBP1, SERPINB8, SET, SETD1B, SETD6, SETMAR, SF1, SF3A3, SF3B3, SF3B4, SF3B5, SF3B6, SFPQ, SFT2D3, SFXN2, SFXN4, SGTA, SH2D4A, SH3BP5L, SHLD2, SHQ1, SINHCAF, SIVA1, SKA2, SKIC8, SKP2, SLC16A1, SLC19A1, SLC1A5, SLC25A10, SLC25A12, SLC25A13, SLC25A15, SLC25A19, SLC25A21, SLC25A22, SLC25A26, SLC25A32, SLC27A4, SLC27A5, SLC35A4, SLC35C1, SLC35F2, SLC35G1, SLC39A4, SLC4A2, SLC4A8, SLC52A2, SLC5A6, SLC7A2, SLC7A6, SLC9B2, SLIRP, SLX9, SMAD1, SMAGP, SMARCAD1, SMARCD2, SMC3, SMG8, SMIM11, SMIM12, SMIM30, SMNDC1, SMPD2, SMYD3, SMYD5, SNAPC5, SNF8, SNRNP25, SNRPA1, SNRPB, SNRPB2, SNRPC, SNRPD1, SNRPE, SNRPF, SNRPG, SNU13, SNX17, SOCS2, SOD2, SOWAHC, SOX8, SPAST, SPHK2, SPR, SPRTN, SPRY4, SPRYD3, SRM, SRPRB, SRRD, SRRT, SRSF1, SRSF10, SRSF2, SRSF3, SRSF6, SRSF7, SRSF8, SS18L2, SSB, SSBP1, SSNA1, SSR3, SSRP1, STAG1, STARD7, STIP1, STMP1, STOML2, STRAP, STUB1, STX10, SUGT1, SUMO3, SUPT16H, SUPT4H1, SUPV3L1, SURF2, SURF6, SUV39H2, SYBU, SYNCRIP, SYNGR2, TACO1, TAF1A, TAF2, TAF5L, TAF6L, TAF9B, TALDO1, TAMM41, TANGO6, TAP2, TARBP2, TARS1, TASOR2, TATDN2, TBL3, TCOF1, TCP1, TEAD4, TEDC2, TELO2, TENM3, TENT4B, TEX10, TFAM, TFAP2E, TFAP4, TFB2M, TFIP11, TFR2, TGFBRAP1, TGS1, THADA, THAP11, THAP12, THAP4, THEM4, THOC6, THOC7, THRAP3, THUMPD1, TIGD5, TIMCC, TIMM10, TIMM13, TIMM17A, TIMM22, TIMM23, TIMM23B, TIMM50, TIMM8A, TIMM8B, TIPIN, TLR3, TMA16, TMA7, TMC5, TMCO6, TMEM109, TMEM115, TMEM126A, TMEM126B, TMEM138, TMEM150A, TMEM168, TMEM177, TMEM201, TMEM203, TMEM216, TMEM250, TMEM33, TMEM69, TMEM70, TMX2, TNPO2, TOE1, TOGARAM1, TOMM22, TOMM40, TOMM40L, TOMM5, TOMM6, TOMM70, TOP1MT, TOR3A, TPRKB, TRA2B, TRAP1, TRAPPC14, TRAPPC2L, TRIB1, TRIM14, TRIM27, TRIM28, TRIP13, TRMO, TRMT10C, TRMT11, TRMT112, TRMT13, TRMT5, TRMT6, TRMT61A, TRNT1, TRUB2, TSEN15, TSEN2, TSFM, TSHZ1, TSLIG3A, TSN, TSPYL4, TSR1, TSR2, TSR3, TSSC4, TTC12, TTC27, TTC38, TTC5, TTF2, TTLL11, TTLL12, TUBA1B, TUBA1C, TUFM, TUG1, TUSC2, TXN, TXNDC5, TXNDC9, TXNL4A, TXNL4B, TXNRD3, TYW2, TYW3, U2AF1, U2AF2, UBB, UBE2E3, UBE2G1, UBE2J1, UBE2N, UBE3D, UBIAD1, UBL4A, UBLCP1, UBP1, UBTF, UBXN8, UCHL5, UCK2, UFL1, UFSP1, UHRF1, ULBP3, UMPS, UNG, UQCC3, UQCC4, UQCRFS1, URB1, URB2, URI1, URM1, UROD, USP16, USP46, USP5, USP7, UTP11, UTP14A, UTP15, UTP18, UTP20, UTP23, UTP25, UTP3, UTP4, UTP6, VARS1, VCF2, VDAC1, VKORC1L1, VMA12, VMA21, VRK1, VRK2, VTI1A, VWA8, WARS2, WASHC5, WDR12, WDR18, WDR3, WDR35, WDR36, WDR4, WDR43, WDR46, WDR5, WDR5B, WDR73, WDR74, WDR75, WDR77, WDR81, WDR82, WDR83OS, WWOX, XK, XPO4, XPO5, XRCC3, XRCC5, XRCC6, XRN2, XTBD1, XXYLT1, YAE1, YARS2, YBX1, YDJC, YJU2, YRDC, YWHAB, ZBED8L, ZBTB2, ZBTB24, ZBTB45, ZBTB9, ZC3H15, ZC3H4, ZC3H7B, ZC3H8, ZFAND2A, ZFP36L2, ZFP69, ZHX1, ZIC5, ZMPSTE24, ZMYND11, ZNF124, ZNF17, ZNF174, ZNF181, ZNF200, ZNF202, ZNF207, ZNF239, ZNF296, ZNF30, ZNF302, ZNF35, ZNF37A, ZNF407, ZNF408, ZNF473, ZNF485, ZNF551, ZNF576, ZNF587B, ZNF593, ZNF622, ZNF689, ZNF696, ZNF830, ZNG1A, ZNHIT2, ZNRD2, ZNRF3, ZSCAN12, ZSCAN25, ZSCAN32, ZW10

Column: 41467_2021_21687_MOESM8_ESM.xlsx-D_A549-Unnamed_9
Caption: response and subsequent changes in steady-state mRNA levels at 24 h hypoxia (Supplementary Data **5**)  Supplementary Data 5
Genes (642): A4GALT, ABCA1, ABCA2, ABLIM3, ACAP1, ACTA2, ADA, ADAM19, ADAMTSL3, ADAMTSL4, ADD3, ADGRB1, AGPAT4, AHNAK, AJM1, AK4, ALDH3B1, ALDH6A1, ALDOA, ALDOC, ALPK3, ALS2CL, AMPD3, ANG, ANGPTL4, ANKRD37, ANKZF1, ANLN, ANO6, ANXA4, AOX1, APAF1, APOL1, APOL2, ARB2A, ARFGEF3, ARHGEF37, ARLN, ARRB1, ART1, ART5, ATG16L2, ATOSB, ATP1B1, ATP2A3, ATP2B4, ATP8B3, AXL, B3GALT4, B3GNT7, B4GALNT2, BAIAP3, BCKDHA, BEAN1, BHLHE40, BMP6, BMPR2, BNIP3, BNIP3L, BTBD16, BTBD2, BTG1, BTN3A1, BTN3A2, BTN3A3, BZW1, C14orf132, C1QL1, C2orf72, C8orf58, CA12, CA9, CACNA1B, CACNB3, CACNG4, CALCOCO1, CAMK2N1, CAPN12, CAPRIN2, CARD10, CARMIL2, CASTOR1, CBX7, CCDC183, CCDC198, CCDC80, CCM2L, CCN4, CCN5, CCNG2, CCNI, CDA, CDH3, CDH4, CDK18, CDK19, CEMIP, CFAP96, CFD, CGB8, CIB1, CLDN7, CLDN9, CLIC3, CLIP3, CLMB, CLMN, COL13A1, COL1A1, COL20A1, COL4A4, COL5A1, COL6A3, CORO2A, COX6B2, COXFA4L3, CP, CPOX, CREB3L1, CREB3L2, CREBRF, CREG2, CRELD1, CRHR1, CRIP2, CRLF1, CRYL1, CRYZ, CSPG5, CSRP2, CSTB, CTF1, CYBRD1, CYP27C1, CYP2S1, CYS1, CYTH4, DAPK1, DARS1, DCST2, DDIT4, DIPK2A, DKK3, DMBT1, DMBX1, DMTN, DNAH11, DNAH5, DNAJB2, DNM2, DOCK2, DPYSL2, DPYSL4, DSP, DYNC2I1, DYNLT3, DYSF, EFCAB13, EFEMP2, EFNA3, EGFR, EGLN3, EHBP1L1, EHD2, EIF4E3, ELANE, ELL2, ELOVL2, ENO2, EPHB1, EPOR, ERO1A, ERRFI1, EXOC3L2, EYA2, F11R, F2, F2R, F3, FAM107B, FAM114A1, FAM13A, FAM162A, FAM167B, FAM20C, FAM219A, FAM89B, FANK1, FAT4, FBXL8, FGF11, FIBCD1, FN1, FOXL1, FOXS1, FSTL1, FSTL3, FXYD2, GAB1, GAB3, GAL3ST1, GALNT12, GAPDH, GAS6, GATA6, GBE1, GBP2, GDPD5, GFRA2, GJA1, GNG2, GNG4, GNRH1, GOLGA7B, GOLGA8M, GPATCH2L, GPI, GPR137B, GPR146, GPR160, GPR161, GRB10, GRIN3B, GRK5, GSDMB, GXYLT2, GYS1, H2BC5, H4C8, HAS3, HBP1, HCFC1R1, HCN2, HDAC11, HECA, HEY1, HK2, HLA-B, HMGCL, HMOX1, HOXD10, HOXD11, HOXD9, HPCAL1, HPS3, HRH1, HSF4, HSPA1L, HSPG2, HTRA1, HYAL3, IDH2, IFNGR2, IGFBP1, IGFBP3, IGIP, IL17RD, IL1RAP, IL32, INHA, INSIG1, INSIG2, IRS2, ITGA2, ITGA5, ITGB3, ITGB4, ITGB6, ITPR1, JAK3, JCAD, JPH2, JUN, JUNB, JUP, KANK4, KCNC3, KCNC4, KCNMA1, KCNMB4, KCTD11, KCTD19, KDELR3, KDM3A, KDM4B, KIAA1549L, KIF12, KIF25, KLB, KLC3, KLC4, KLF7, KLHL24, KRCC1, KREMEN1, KRT15, L1CAM, LAMB3, LAMC2, LASP1NB, LDHA, LEPR, LFNG, LIMCH1, LIX1L, LMCD1, LOC728392, LOX, LOXL2, LPCAT1, LRP1, LRP11, LRRC3, LSP1, LTBP3, LTBP4, LXN, MAF, MAML2, MAMLD1, MAP2K1, MARCHF2, MARCKS, MAST1, MATK, MATN2, MATN3, MB, MBOAT2, MCL1, MDGA1, MDK, MEGF6, METRNL, MEX3B, MEX3D, MFNG, MIF, MINDY2, MMP2, MMP28, MMP9, MNMIP1, MOB3A, MOXD1, MRC2, MRPS6, MT1X, MT2A, MTMR11, MTSS1, MTURN, MUC1, MUC3A, MXD4, MXI1, MXRA7, MYO1D, MYO7B, MYOM1, MYOM3, MYORG, NAB2, NACAD, NARF, NATD1, NAV1, NCKAP5, NDRG1, NEBL, NECTIN4, NEK6, NFATC4, NGEF, NID1, NKAIN1, NKAIN4, NKX3-1, NLRP1, NMB, NOL3, NOTUM, NPEPPS, NPTX1, NR1D1, NREP, NRP2, NT5E, NXNL2, ODAD1, OLFML2A, OPN3, OPRL1, ORAI3, OTUD1, P2RY2, P3H2, P4HA1, P4HA2, P4HA3, PADI1, PADI2, PADI3, PAG1, PALM, PALMD, PAM, PAQR8, PBX3, PC, PCDH1, PCMTD1, PDCD4, PDE2A, PDGFA, PDGFB, PDK1, PDK3, PDLIM2, PDZK1IP1, PFKL, PFKP, PGAM1, PGK1, PGM1, PGM2L1, PHF10, PHYHIP, PITPNC1, PITPNM3, PJA2, PKD1L2, PLA2R1, PLAAT5, PLAUR, PLEK2, PLEKHA1, PLEKHA2, PLIN2, PLOD2, PNRC1, PODXL, POFUT4, POLD4, PORCN, PPARA, PPARD, PPFIA4, PPM1M, PPM1N, PPP1R13L, PPP1R18, PPP1R3B, PPP1R3C, PPP1R3G, PPP2R5B, PRDM16, PRKAR1B, PRKCA, PROCA1, PRR5L, PRRT2, PRX, PSORS1C1, PTGS1, PTH1R, PTK6, PTPRB, PTPRE, PTPRH, PYGL, QSOX1, RAB20, RAB27A, RAB40C, RAI14, RALB, RALGDS, RAP1GAP, RAPGEF4, RASA4, RASD2, RASSF2, RASSF4, RASSF7, RBMS3, RGS11, RHOD, RHOU, RIC1, RIMKLA, RNASE4, RNF24, RRAD, RRAS, RSPH3, RTN2, RTN4R, RTN4RL2, RUNX1, S100A10, SACK1A, SAMD9, SCAPER, SCARB1, SDK1, SEC14L2, SEC14L4, SEMA4B, SEMA5B, SEPTIN4, SERINC2, SERPINB1, SERPINB9, SERPINE1, SFRP1, SFXN3, SH3BP2, SH3PXD2A, SHB, SIRPA, SLAMF9, SLC16A3, SLC1A1, SLC25A37, SLC25A42, SLC27A1, SLC29A4, SLC2A1, SLC2A12, SLC2A13, SLC2A3, SLC43A3, SLC45A1, SLC5A3, SLC6A8, SLITRK6, SMC1B, SMIM14, SMS, SMTN, SNCG, SNTA1, SNX33, SORCS2, SORL1, SOX4, SPAG4, SPEG, SPOCK1, SPON2, STAC2, STC1, STEAP3, SYT12, SYT13, SYT7, SYT8, TAGLN, TARS3, TBC1D8B, TBX19, TCAF2, TCF7L1, TCP11L2, TCTN2, TENM2, TFPI, TG, TGFB1, TGFBI, TGM2, THEMIS2, TINAGL1, TLE3, TLE6, TMCC1, TMEM102, TMEM141, TMEM145, TMEM158, TMEM44, TMEM45A, TMEM47, TMEM59L, TMEM65, TMEM74B, TMEM8B, TMEM91, TMEM92, TMSB10, TNFAIP6, TNFAIP8, TNFRSF11A, TNFSF12, TNIP1, TNNT1, TNS1, TNXB, TP53INP2, TPI1, TPM1, TPST2, TRABD2B, TRIM9, TRIQK, TRPC6, TSPAN2, TTLL1, TUBA1A, UACA, UAP1, UNC5CL, UPK1A, UPK1B, VASH1, VASN, VEGFA, VGLL3, VIM, VKORC1, WDR54, WIPI1, WNT7A, WSB1, YEATS2, YPEL1, YPEL2, YPEL3, YPEL5, ZBTB1, ZBTB25, ZC3H6, ZC3HAV1L, ZCCHC24, ZDHHC2, ZNF114, ZNF185, ZNF395, ZNF467, ZNF514, ZNF654

Column: 41467_2021_21687_MOESM8_ESM.xlsx-D_A549-Unnamed_17
Caption: response and subsequent changes in steady-state mRNA levels at 24 h hypoxia (Supplementary Data **5**)  Supplementary Data 5
Genes (305): ABCC2, ABTB2, ADAMTS16, ADAT2, ADGRL4, ADM2, ADRA1D, AEN, AIMP2, AIRIM, AKR1B10, AKR1B15, ALDH3A1, ALKBH2, ALKBH3, ALKBH8, ALPK2, AMD1, ANKRD2, AREG, ARFRP1, ARMC6, ASB4, ASF1A, ATAD3A, ATF3, ATP6V0A2, AUNIP, AXIN2, BAIAP2L2, BLTP3A, BOP1, BRIX1, BYSL, C19orf47, CABLES1, CARS1, CCDC138, CCDC150, CCDC86, CCND3, CD22, CEACAM6, CGN, CHAC2, CHTF18, CLDN2, CLN6, CLUH, CNKSR2, COA7, CPLX2, CPS1, CTNS, CTPS1, CTSC, CTU2, CXCL1, CXCL3, CXCL5, CYP1B1, CYP4F11, CYP4F3, DDC, DDIAS, DDX21, DDX51, DDX56, DHODH, DHX37, DPH2, DPY19L3, DUS3L, E2F2, EEF2KMT, EHF, EIF2B3, EMG1, EMP1, EPHX1, EVA1C, EXOG, F2RL2, FARSA, FARSB, FBXW10, FBXW10B, FCMR, FDX2, FHDC1, FLAD1, FOSL1, FSTL4, FUS, GDF15, GOT1, GPATCH4, GPX2, GRWD1, GTF2IRD1, HDAC9, HECW1, HIF1A, HSPBAP1, IFRD1, IFRD2, INSL4, IPO4, JAKMIP3, JMJD4, KCNF1, KCNK5, KIAA0319, KLHDC4, L3MBTL2, LONRF2, LONRF3, LRRC8B, LRRC8D, LSG1, LSM10, LTV1, LURAP1L, MAP2, MAP2K3, MARS2, MAT2A, MCM10, METTL1, MLXIPL, MON1A, MPV17L2, MRTO4, MSTO1, MTHFD2, MUTYH, MYBBP1A, MYEOV, NAMPT, NAPRT, NCLN, NDOR1, NDUFAF4, NEIL3, NEURL4, NFKBIB, NIBAN1, NIP7, NOC2L, NOC4L, NOL6, NOP16, NOP2, NOP56, NOP58, NR4A1, NR4A3, NRG1, NTMT1, NTRK3, ODC1, OSGIN1, PABPC1L, PAK1IP1, PAPLN, PCDH9, PDCD11, PDK4, PDSS1, PFAS, PHACTR2, PIGW, PINX1, PKDCC, PKMYT1, PLIN4, PNO1, POLR1A, POLR1B, POLR3B, POLR3H, POLR3K, POP1, PPARGC1A, PPARGC1B, PRAG1, PRDM1, PRICKLE1, PRMT3, PRR22, PSME3, PSPC1, PTGES, PTGES2, PTX3, PUM3, PYCR3, RAB3IL1, RAD51AP1, RBM14, RBM20, RBM28, RELL2, RFC3, RHBDD3, RNASEH1, RNF43, RNFT2, ROR1, RP9, RPP40, RPS6KL1, RRP12, RRP15, RRP9, RRS1, RSPO3, RTEL1, SCARA5, SDS, SEMA3A, SESN2, SFXN2, SFXN4, SH2D5, SLC19A1, SLC1A4, SLC1A5, SLC25A10, SLC25A25, SLC26A2, SLC27A2, SLC2A8, SLC3A2, SLC43A2, SLC5A6, SLC6A9, SLC7A2, SLCO2B1, SNAP25, SNAPC4, SQSTM1, SRM, SRXN1, STK32B, SURF2, SUSD2, TAF9B, TAP2, TBC1D30, TDO2, TENT5B, TEX15, TFAP2C, TFPI2, TIMM10, TIMM23B, TIMM44, TIPIN, TLCD1, TMEM138, TMEM177, TMEM209, TMEM215, TMEM268, TMEM79, TNPO2, TOE1, TOMM40, TRAPPC14, TRIM16, TRMT1, TRMT6, TRMT61A, TSEN2, TSSC4, TUBE1, TXNRD1, ULK3, URB2, UTP15, UTP4, VARS1, VIPR1, VTN, WARS1, WDR4, WDR43, WDR62, WDR74, WDR77, WNK2, XRCC2, XRCC3, YARS1, YRDC, ZBTB48, ZMPSTE24, ZNF195, ZNF202, ZNF239, ZNF300, ZNF587B, ZNHIT2, ZWINT

Column: 41467_2021_21687_MOESM11_ESM.xlsx-B_LogRank_Gene_Exp_vs_PFI-Unnamed_12
Caption: p-value; bars indicate 95% confidence intervals. See also Supplementary Fig. 9 and Supplementary Data **8**  Supplementary Data 8
Genes (389): ACAP1, ADAMTS13, ADAMTS16, ADM, AHNAK, AK7, AKAP12, ALDH8A1, ALDOA, ALDOC, ALKBH5, ALOXE3, ALPK1, ANGPTL4, ANKRA2, ANKRD12, ANKRD37, ANKZF1, ANO6, APAF1, ARHGEF37, ARID3A, ARID3B, ARLN, ARRDC3, ASPH, ATP7A, AUH, AVPI1, B3GNT4, BACH2, BBX, BCKDHA, BCKDK, BCL10, BFSP1, BHLHE40, BHLHE41, BIRC3, BNIP3, BNIP3L, BTG1, C1GALT1, C2orf81, C8orf58, CAST, CCDC110, CCDC28A, CCNG2, CD109, CDA, CDCP1, CDH1, CDK19, CELF5, CEP250, CFAP96, CHD2, CITED2, CLK3, CLMN, COL13A1, COL1A1, CRKL, CSRNP1, CSRP2, CUL4B, DARS1, DBP, DCBLD1, DDIT4, DDR2, DDX50, DHRS3, DHX32, DHX40, DIPK2A, DNHD1, DNTTIP1, DORIP1, DOT1L, DPCD, DPYSL4, DYNC2I1, EFEMP2, EFHD2, EFNA3, EGLN1, EGLN3, ELF3, ELL, ENO1, ENO2, ERRFI1, ESYT2, ETS1, EXPH5, FA2H, FAM110C, FAM117B, FAM162A, FANK1, FBXL20, FBXO32, FBXO42, FBXO8, FCHO2, FEM1C, FGD6, FHIP1A, FKBP15, FOSL2, FOXL1, FOXN3, FOXO3, GABARAPL1, GAPDH, GARRE1, GBE1, GIPR, GJA3, GLRX, GOLGA1, GOLGA8A, GPI, GPR137B, GPR155, GPR160, GPRC5A, GPRC5C, GTPBP1, GYS1, HBP1, HELB, HELZ, HERC3, HES1, HIVEP2, HK1, HK2, HMGCL, HYAL3, ICAM5, IFT70A, IL1RAP, INSIG1, INSIG2, INSR, IRF2BP2, IRS2, JMY, KCMF1, KCTD11, KDM3A, KDM4B, KDM4C, KDM5B, KDM6B, KIAA1217, KIAA2013, KLF9, KLHL24, LANCL3, LDHA, LGALS8, LMBRD2, LMLN, LOXL2, LPIN2, LRP2BP, LRRC27, LTBP3, MACO1, MAFF, MAFK, MANBA, MAP2K1, MAP3K15, MAP3K2, MAPK7, MARCKS, MATCAP1, MBNL2, MEF2C, MEGF6, MINDY2, MKNK2, MNT, MPI, MTHFR, MXD1, MXI1, MYADM, MYO1E, NAB2, NAMPT, NARF, NBR1, NCKIPSD, NDRG1, NEBL, NEDD4L, NEDD9, NFIL3, NFKB2, NGLY1, NHS, NIBAN2, NOD2, NPEPPS, NR1D1, NR2F2, NUDT13, ODAD1, OPTN, OSMR, OTUD1, OXSM, OXSR1, P4HA1, PAIP2B, PAM, PAQR5, PARP16, PCMTD1, PDCD4, PDGFB, PDK1, PDK3, PELI2, PER1, PER2, PFKFB3, PFKFB4, PFKL, PFKP, PGAM1, PGK1, PGM1, PHF3, PHLPP1, PIGA, PINK1, PKD1, PKD1L2, PLEKHA2, PLEKHM3, PLIN2, PLOD1, PLOD2, PLS3, PLXNA3, PMS2, PNRC1, POFUT4, POLI, PPP1R13L, PPP1R3B, PPP1R3E, PPP2R5B, PRSS53, PRX, PTCH1, PTPRH, PTPRM, PTPRR, QSOX1, RAB11FIP5, RAB20, RAB3A, RAB40C, RARA, RASSF7, RBM43, RBPJ, RCOR2, RHCE, RHPN2, RICTOR, RIMKLA, RIOK3, RIPK4, RLF, RNASE4, RND3, RNF122, RNF19A, RNF217, RNF24, RNMT, RRAGD, RSBN1, RSPH3, RXRB, RYBP, S100A10, SAP30, SAV1, SBF2, SCARB1, SEC14L2, SEC61G, SEMA4B, SERINC1, SERPINE1, SERTAD2, SFXN3, SGSM2, SH3GL3, SHB, SIAH2, SLC12A6, SLC16A3, SLC1A1, SLC25A36, SLC2A1, SLC2A12, SLC2A3, SLC35E1, SLC36A4, SLC45A1, SLC6A6, SLCO1B3, SMAD3, SMAD9, SMAP1, SNAPC3, SNX33, SPRY1, STARD4, STC2, SUN1, TBC1D8B, TCP11L2, TEC, TES, TESK2, THSD1, TIPARP, TLE6, TMCC1, TMEM123, TMEM144, TMEM145, TMEM45A, TMEM87B, TNFAIP8, TNFRSF10D, TNIP1, TNXB, TPD52, TPI1, TRIM8, TUFT1, UACA, UAP1, UFSP2, UGP2, ULK1, UNC5CL, UPRT, USP28, VEGFA, VGLL4, VKORC1, WASF2, WDR26, WFDC3, WSB1, XPNPEP1, YEATS2, ZBTB1, ZBTB25, ZBTB44, ZC3H6, ZC3HAV1L, ZDBF2, ZMYM2, ZNF160, ZNF185, ZNF292, ZNF395, ZNF511, ZNF608, ZNF654, ZNF84, ZSWIM4, ZSWIM5, ZSWIM6

Column: 41467_2021_21687_MOESM11_ESM.xlsx-C_LogRank_Gene_Exp_vs_OS-Unnamed_12
Caption: p-value; bars indicate 95% confidence intervals. See also Supplementary Fig. 9 and Supplementary Data **8**  Supplementary Data 8
Genes (390): ACAP1, ADAMTS13, ADAMTS16, ADM, AHNAK, AK7, AKAP12, ALDH8A1, ALDOA, ALDOC, ALKBH5, ALOXE3, ALPK1, ANGPTL4, ANKRA2, ANKRD12, ANKRD37, ANKZF1, ANO6, APAF1, ARHGEF37, ARID3A, ARID3B, ARLN, ARRDC3, ASPH, ATP7A, AUH, AVPI1, B3GNT4, BACH2, BBX, BCKDHA, BCKDK, BCL10, BFSP1, BHLHE40, BHLHE41, BIRC3, BNIP3, BNIP3L, BTG1, C1GALT1, C2orf81, C8orf58, CAST, CCDC110, CCDC28A, CCNG2, CD109, CDA, CDCP1, CDH1, CDK19, CELF5, CEP250, CFAP96, CHD2, CITED2, CLK3, CLMN, COL13A1, COL1A1, CRKL, CSRNP1, CSRP2, CUL4B, DARS1, DBP, DCBLD1, DDIT4, DDR2, DDX50, DHRS3, DHX32, DHX40, DIPK2A, DNHD1, DNTTIP1, DORIP1, DOT1L, DPCD, DPYSL4, DYNC2I1, EFEMP2, EFHD2, EFNA3, EGLN1, EGLN3, ELF3, ELL, ENO1, ENO2, ERRFI1, ESYT2, ETS1, EXPH5, FA2H, FAM110C, FAM117B, FAM162A, FANK1, FBXL20, FBXO32, FBXO42, FBXO8, FCHO2, FEM1C, FGD6, FHIP1A, FKBP15, FOSL2, FOXL1, FOXN3, FOXO3, GABARAPL1, GAPDH, GARRE1, GBE1, GIPR, GJA3, GLRX, GOLGA1, GOLGA8A, GPI, GPR137B, GPR155, GPR160, GPRC5A, GPRC5C, GTPBP1, GYS1, HBP1, HELB, HELZ, HERC3, HES1, HIVEP2, HK1, HK2, HMGCL, HYAL3, ICAM5, IFT70A, IL1RAP, INSIG1, INSIG2, INSR, IRF2BP2, IRS2, JMY, KCMF1, KCTD11, KDM3A, KDM4B, KDM4C, KDM5B, KDM6B, KIAA1217, KIAA2013, KLF9, KLHL24, LANCL3, LDHA, LGALS8, LMBRD2, LMLN, LOXL2, LPIN2, LRP2BP, LRRC27, LTBP3, MACO1, MAFF, MAFK, MANBA, MAP2K1, MAP3K15, MAP3K2, MAPK7, MARCKS, MATCAP1, MBNL2, MEF2C, MEGF6, MINDY2, MKNK2, MNT, MPI, MTHFR, MXD1, MXI1, MYADM, MYO1E, NAB2, NAMPT, NARF, NBR1, NCKIPSD, NDRG1, NEBL, NEDD4L, NEDD9, NFIL3, NFKB2, NGLY1, NHS, NIBAN2, NOD2, NPEPPS, NR1D1, NR2F2, NUDT13, ODAD1, OPTN, OSMR, OTUD1, OXSM, OXSR1, P4HA1, PAIP2B, PAM, PAQR5, PARP16, PCMTD1, PDCD4, PDGFB, PDK1, PDK3, PELI2, PER1, PER2, PFKFB3, PFKFB4, PFKL, PFKP, PGAM1, PGK1, PGM1, PHF3, PHLPP1, PIGA, PINK1, PKD1, PKD1L2, PLEKHA2, PLEKHM3, PLIN2, PLOD1, PLOD2, PLS3, PLXNA3, PMS2, PNRC1, POFUT4, POLI, PPP1R13L, PPP1R3B, PPP1R3E, PPP2R5B, PRSS53, PRX, PTCH1, PTPRH, PTPRM, PTPRR, QSOX1, RAB11FIP5, RAB20, RAB3A, RAB40C, RARA, RASSF7, RBM43, RBPJ, RCOR2, RHCE, RHPN2, RICTOR, RIMKLA, RIOK3, RIPK4, RLF, RNASE4, RND3, RNF122, RNF19A, RNF217, RNF24, RNMT, RRAGD, RSBN1, RSPH3, RXRB, RYBP, S100A10, SAP30, SAV1, SBF2, SCARB1, SEC14L2, SEC61G, SEMA4B, SERINC1, SERPINE1, SERTAD2, SFXN3, SGSM2, SH3GL3, SHB, SIAH2, SLC12A6, SLC16A3, SLC1A1, SLC25A36, SLC2A1, SLC2A12, SLC2A3, SLC35E1, SLC36A4, SLC45A1, SLC6A6, SMAD3, SMAD9, SMAP1, SMAP2, SNAPC3, SNX33, SPRY1, STARD4, STC2, SUN1, TBC1D8B, TCP11L2, TEC, TES, TESK2, THSD1, TIPARP, TLE6, TMCC1, TMEM123, TMEM144, TMEM145, TMEM45A, TMEM87B, TMF1, TNFAIP8, TNFRSF10D, TNIP1, TNXB, TPD52, TPI1, TRIM8, TUFT1, UACA, UAP1, UFSP2, UGP2, ULK1, UNC5CL, UPRT, USP28, VEGFA, VGLL4, VKORC1, WASF2, WDR26, WDR54, WFDC3, WSB1, XPNPEP1, YEATS2, ZBTB1, ZBTB25, ZBTB44, ZC3H6, ZC3HAV1L, ZDBF2, ZMYM2, ZNF160, ZNF185, ZNF292, ZNF395, ZNF511, ZNF608, ZNF654, ZNF84, ZSWIM4, ZSWIM5

Column: 41467_2021_21687_MOESM11_ESM.xlsx-D_Cox_Gene_Expression_vs_PFI-Unnamed_13
Caption: p-value; bars indicate 95% confidence intervals. See also Supplementary Fig. 9 and Supplementary Data **8**  Supplementary Data 8
Genes (311): ACAP1, ADAMTS13, ADM, AHNAK, ALDH8A1, ALDOA, ALDOC, ALOXE3, ALPK1, ANKRA2, ANKRD12, ANKRD37, ANKZF1, ANO6, ARHGEF37, ARID3A, ARID3B, ARLN, ARRDC3, ASPH, ATP7A, AUH, AVPI1, B3GNT4, BCL10, BFSP1, BHLHE40, BHLHE41, BIRC3, BNIP3L, BTG1, C1GALT1, C2orf81, C8orf58, CAST, CCDC28A, CCNG2, CD109, CDA, CDCP1, CDH1, CELF5, CFAP96, CITED2, COL1A1, CRKL, CSRP2, DBP, DCBLD1, DDIT4, DDX50, DHRS3, DHX32, DIPK2A, DNHD1, DORIP1, DOT1L, DPCD, DPYSL4, DYNC2I1, EFEMP2, EFNA3, EGLN1, EGLN3, ELL, ENO1, ENO2, ESYT2, ETS1, FA2H, FAM110C, FAM117B, FAM162A, FANK1, FBXL20, FBXO32, FBXO42, FBXO8, FCHO2, FGD6, FHIP1A, FKBP15, FOSL2, FOXL1, FOXN3, FOXO3, GABARAPL1, GAPDH, GARRE1, GBE1, GIPR, GJA3, GOLGA8A, GPI, GPR137B, GPR155, GPR160, GPRC5A, GTPBP1, GYS1, HBP1, HELB, HERC3, HES1, HK1, HK2, HMGCL, HYAL3, ICAM5, IL1RAP, INSIG1, INSIG2, INSR, IRF2BP2, IRS2, JMY, KCMF1, KDM4B, KDM4C, KDM5B, KIAA1217, KIAA2013, KLF9, LDHA, LGALS8, LMBRD2, LMLN, LOXL2, LPIN2, LRP2BP, LRRC27, LTBP3, MACO1, MAFF, MAFK, MANBA, MAP3K15, MAP3K2, MAPK7, MARCKS, MATCAP1, MBNL2, MEGF6, MINDY2, MKNK2, MNT, MPI, MTHFR, MXD1, MXI1, MYADM, MYO1E, NAB2, NAMPT, NARF, NBR1, NCKIPSD, NEBL, NEDD4L, NEDD9, NFIL3, NFKB2, NGLY1, NHS, NIBAN2, NOD2, NR1D1, NR2F2, NUDT13, ODAD1, OSMR, OTUD1, OXSR1, P4HA1, PAIP2B, PAM, PAQR5, PCMTD1, PDCD4, PDGFB, PDK1, PDK3, PELI2, PER2, PFKFB3, PFKP, PGAM1, PGK1, PGM1, PHF3, PHLPP1, PIGA, PINK1, PKD1, PKD1L2, PLEKHA2, PLEKHM3, PLIN2, PLOD1, PLOD2, PLS3, PLXNA3, PNRC1, POFUT4, POLI, PPP1R13L, PPP1R3B, PPP1R3E, PPP2R5B, PTPRH, PTPRM, PTPRR, QSOX1, RAB20, RAB40C, RASSF7, RCOR2, RHCE, RHPN2, RICTOR, RIOK3, RIPK4, RLF, RNASE4, RND3, RNF122, RNF19A, RNF24, RNMT, RRAGD, RSBN1, RSPH3, RXRB, S100A10, SAP30, SCARB1, SEC14L2, SEC61G, SEMA4B, SERINC1, SERPINE1, SERTAD2, SFXN3, SGSM2, SH3GL3, SHB, SIAH2, SLC12A6, SLC16A3, SLC1A1, SLC25A36, SLC2A1, SLC2A12, SLC36A4, SLC6A6, SMAD3, SMAD9, SMAP1, SMAP2, SNAPC3, SNX33, SPRY1, STARD4, STC2, SUN1, TBC1D8B, TES, TESK2, THSD1, TIPARP, TLE6, TMCC1, TMEM144, TMEM145, TMEM87B, TNFAIP8, TNFRSF10D, TNIP1, TNXB, TRIM8, TUFT1, UACA, UAP1, UFSP2, UGP2, ULK1, UNC5CL, UPRT, USP28, VEGFA, VGLL4, VKORC1, WASF2, WFDC3, WSB1, XPNPEP1, YEATS2, ZBTB25, ZBTB44, ZC3H6, ZC3HAV1L, ZMYM2, ZNF160, ZNF185, ZNF292, ZNF395, ZNF654, ZNF84, ZSWIM4, ZSWIM5, ZSWIM6
